Gene lists read by software from the paper's tables and supplementary files (Rummagene). Names were converted to human gene symbols, whatever the organism studied; row order is not kept.

Genes (100): ABL1, ADA, AKT1, ALK, ATM, BAD, BAX, BCL2, BCL2L1, BCL6, BID, BRAF, BRCA1, BRCA2, BTK, CASP3, CASP8, CCND1, CD274, CD4, CD40, CD40LG, CDH1, CDK4, CDKN1A, CDKN2A, CHEK2, CREBBP, CTLA4, CTNNB1, CXCL8, CXCR4, CYCS, EGFR, EPCAM, ERBB2, FAS, FASLG, FGF2, FGFR1, FGFR2, FGFR3, FH, HIF1A, HLA-DRB1, HRAS, ICAM1, ICOS, IFNG, IGF1R, IL10, IL1B, IL2, IL2RA, IL6, JAK2, JUN, KCNH2, KDR, KIT, KITLG, KRAS, LMNA, MAPK1, MAPK8, MDM2, MTOR, MYC, MYD88, NFKB1, NFKBIA, NRAS, PDCD1, PDCD1LG2, PIK3CA, PIK3R1, PTCH1, PTEN, PTPN11, RB1, RET, RIPK1, SCN5A, SRC, STAT1, STAT3, STK11, TERT, TGFB1, TGFBR2, TNF, TNFRSF10B, TNFRSF1A, TP53, TSC2, TTN, VEGFA, VHL, WT1, XIAP
Column: 12672_2026_4406_MOESM1_ESM.csv--gene

Paper: PMC12894567
